Paper: PMC10024234
Source: Rummagene, which extracts columns of genes from supplementary tables. Genes are given as human symbols even where the study used another organism, and not in the table's order.

Column: mmc7.docx-0-Upstream_regulator
Caption: Multimedia component 7
Genes (9): KLF1, KLF10, KLF15, KLF16, KLF2, KLF3, KLF4, KLF5, KLF6

Column: mmc6.xlsx-Sheet1-MotifName
Caption: Multimedia component 6
Genes (158): AR, ATF4, ATF7, BATF3, BCL6B, BHLHE40, CEBPB, CEBPD, CEBPE, CLOCK, CREB1, CREB3, CREB3L1, CTCF, E2F1, E2F3, E2F4, E2F6, E2F7, EBF1, EGR1, EGR2, EGR3, EGR4, EHF, ELF1, ELF4, ELF5, ELK4, ESR1, ESR2, ETV2, FEV, FIGLA, FLI1, FOS, FOSL1, FOSL2, FOXA1, FOXF2, FOXH1, FOXL1, FOXO3, FOXP2, GABPA, GCM1, GCM2, GLI2, GLIS2, HES5, HES7, HEY1, HEY2, HIC2, HNF4A, HNF4G, HOXA2, HSF1, HSF2, HSF4, ID4, INSM1, IRF1, IRF2, IRF8, JUN, JUNB, JUND, KLF14, KLF16, KLF5, LIN54, MAX, MEF2A, MEF2B, MEF2D, MEIS2, MGA, MLX, MLXIPL, MNT, MSC, MTF1, MYF6, NFE2L2, NFKB1, NHLH1, NKX2-3, NR2C2, NR3C1, NR3C2, NRF1, NRL, PAX1, PAX5, PKNOX1, PKNOX2, PLAG1, POU2F2, POU6F2, PPARG, PRDM1, RARA, REST, RFX2, RFX3, RFX4, RFX5, RREB1, RUNX1, RUNX2, RUNX3, SNAI2, SOX21, SOX4, SP1, SP2, SP3, SP4, SP8, SPDEF, SPI1, SPIB, SREBF1, SREBF2, SRF, STAT1, STAT3, TBP, TBX20, TBX5, TBXT, TCF3, TCF4, TCF7L2, TFAP2A, TFAP2B, TFAP2C, TFAP4, TFE3, TFEB, TFEC, TGIF1, TGIF2, USF1, USF2, ZBED1, ZBTB33, ZBTB7A, ZBTB7B, ZBTB7C, ZEB1, ZIC1, ZIC3, ZIC4, ZNF143, ZNF263, ZNF740

Column: mmc5.xlsx-Sheet1-MotifName
Caption: Multimedia component 5
Genes (162): AR, ATF4, ATF7, BATF3, BCL6B, BHLHE40, CEBPB, CEBPD, CEBPE, CLOCK, CREB1, CREB3, CREB3L1, CTCF, E2F1, E2F3, E2F4, E2F6, E2F7, EBF1, EGR1, EGR2, EGR3, EGR4, EHF, ELF1, ELF4, ELF5, ELK4, ESR1, ESR2, ETV2, FEV, FIGLA, FLI1, FOS, FOSL1, FOSL2, FOXA1, FOXF2, FOXH1, FOXL1, FOXO3, FOXP2, GABPA, GCM1, GCM2, GLI2, GLIS1, GLIS2, GLIS3, HES5, HES7, HEY1, HEY2, HIC2, HINFP, HNF4A, HNF4G, HOXA2, HSF1, HSF2, HSF4, ID4, INSM1, IRF1, IRF2, IRF8, JUN, JUNB, JUND, KLF14, KLF16, KLF5, LIN54, MAX, MEF2A, MEF2B, MEF2D, MEIS2, MGA, MLX, MLXIPL, MNT, MSC, MTF1, MYBL2, MYF6, NEUROG2, NFE2L2, NFKB1, NHLH1, NKX2-3, NR2C2, NR3C1, NR3C2, NRF1, NRL, PAX1, PAX5, PKNOX1, PKNOX2, PLAG1, POU2F2, POU6F2, PPARG, PRDM1, RARA, REST, RFX2, RFX3, RFX4, RFX5, RREB1, RUNX1, RUNX2, RUNX3, SNAI2, SP1, SP2, SP3, SP4, SP8, SPDEF, SPI1, SPIB, SREBF1, SREBF2, SRF, STAT1, STAT3, TBP, TBX20, TBX5, TBXT, TCF3, TCF4, TCF7L2, TFAP2A, TFAP2B, TFAP2C, TFAP4, TFE3, TFEB, TFEC, TGIF1, TGIF2, THAP1, USF1, USF2, ZBED1, ZBTB33, ZBTB7A, ZBTB7B, ZBTB7C, ZEB1, ZIC1, ZIC3, ZIC4, ZNF143, ZNF263, ZNF740
